Paper: PMC6597553
Source: Rummagene, which extracts columns of genes from supplementary tables. Genes are given as human symbols even where the study used another organism, and not in the table's order.

Column: 41598_2019_Article_45814.nxml--Unnamed_0; 41598_2019_45814_MOESM1_ESM.docx-1-F
Caption: Based on the average and standard deviation point of views (Table **3**)  The obtained mean and standard deviation values of the algorithms with [mean] ± [standard deviation] patternF1F2F3F4F5F6F7F8F9F10F11F12F13F14F15F16F17F18F19F20
Genes (11): ATP5PF, F10, F11, F12, F2, F3, F5, F7, F8, F9, MAMLD1
